Paper: PMC5380581
Gene lists read by software from the paper's tables and supplementary files (Rummagene). Names were converted to human gene symbols, whatever the organism studied; row order is not kept.

Column: v1.xml-Table_II-Name
Genes (70): CRIP2, HDLBP, ICAM5, MCM3, GATD3, SLC38A2, PTX3, CDHR1, NNMT, IL33R, L1CAM, BPGM, PTK2, IL6, ANGPTL4, UBE2K, HNRNPUL2, THBS2, LEP, VPS28, HLA-G, PPME1, FN1, GSS, GPC4, AEBP1, SARNP, UBE2M, SIPA1L2, TUBB3, SERPINA3, BMP2, PITHD1, AGL, FKBP10, MMP10, LANCL1, TFPI2, COL5A1, PITPNA, SERPINA1, CDKN2A, RTN4, IGF2, MTAP, MPST, ESD, DPP9, MMP3, ARPP19, TSPAN4, LFNG, HLA-C, ADI1, PDLIM4, ECI1, APOD, AK4, ITPA, MICB, LTBP1, C1S, MYH14, PLOD2, CYCS, GLTP, HLA-A, HS3ST1, NUDT2, PGP

Column: v1.xml-Table_II-Name_1
Genes (82): ETFA, UROD, HMGB3, ANXA8L1, ACO1, ADPRS, TSLP, TUFM, SRM, CCL20, GCSH, CLNS1A, CS, FDFT1, ESYT1, SHMT2, PMM2, GFUS, EPPK1, LRPPRC, BCAP31, OSTF1, DCPH1, PLEC, ZNF185, CCL3L1, TSTD1, PGM3, ECHS1, SOD2, HMOX2, OAT, IMPA1, AKR1C3, SEC14L2, CPOX, PPA2, SERPINB8, GRPEL1, GSTM3, ALDH3A1, STXBP2, DTD1, TAGLN, GLRX, FKBP2, QDPR, CSNK2B, NIT2, PALM2AKAP2, ACO2, SH3BGRL, LAD1, CIAPIN1, FBLIM1, NAMPT, CKMT1A, HADH, CRYZ, ECH1, STX7, UGDH, SUMF2, CORO1A, ATOX1, GNPNAT1, ARHGDIB, FHL1, AGR2, VAPA, TP53I3, CYGB, NIPSNAP3A, ME2, MCTS1, SPR, SNX2, TIGAR, SRA1, RBBP9, ADSS2, PITRM1

Column: v1.xml-Table_II-Name_2
Genes (79): ETHE1, MAT2A, SERPINB3, FKBP5, HSPA6, RPS14, HMGCS1, FKBP4, CAPN1, PSMB2, ZYX, HLA-A, MAN2B1, ANP32B, PGM1, HNRNPF, UPP1, STC1, XRCC6, HAPLN3, PSMB4, RAD23B, PPP3R1, BRK1, RAB5C, PCNA, UBE2V1, CROCC, APEX1, SERPINB1, PRDX5, GPX1, ANXA11, PFN2, PBDC1, ALDH2, PTMA, IL1RN, ME1, RANGAP1, LIPA, ADIRF, ANXA7, CA2, NHERF1, BOLA2, RPS10, UBE2V2, TOLLIP, ARPC2, ANXA8L1, ATP5F1B, HCFC1, ATP6V1A, SKP1, MARCKS, ATF6B, H1-2, LSM8, SRSF7, LETM1, SSB, CSE1L, JUP, CTNNB1, SCRN1, AK1, SRSF2, TCN2, DSP, PSMA4, LUC7L2, PSME1, ANXA6, CSTB, PPA1, GART, NACA, GLRX3

Column: v1.xml-Table_II-Name_3
Genes (81): SEC13, EPS8L2, ELOB, TXNL1, C1orf116, HNRNPA2B1, CHORDC1, HNRNPA0, EIF4A2, SRSF6, UBQLN1, ETF1, AKR1C2, DCTN1, PSMB3, CBX3, IMPDH2, DDX17, EIF4H, CNDP2, PEA15, BZW1, PAK2, NAA10, PABPC1, AKR1B10, EIF3A, ERH, DDX1, ATIC, BTF3, VPS35, FBXO2, SLC7A5, PSMC4, EIF4G1, UAP1, ATP6V1B2, GGCT, NAP1L4, VPS26A, NUDT5, DYNLL1, SUB1, RPS13, SEPTIN2, SPAG9, PSME2, USO1, ABRACL, SMS, BLVRA, KHDRBS1, IPO7, METAP1, ARF1, HNRNPL, PSMA7, ALDH1A3, HNRNPC, GSPT1, HSPD1, NMT1, RAB7A, HNRNPAB, AKR1A1, PDAP1, EIF2S1, PSAT1, TNPO1, PRMT1, RPS23, YBX1, ARPC5, RPS18, SGTA, PSMC3, AARS1, PCBP2, PSMC2, HSPA9

Column: v1.xml-Table_II-Name_4
Genes (89): SPON2, TRIM28, CLCA4, NPM1, MEX3A, PRDX3, MDH2, UBE2N, DPYSL2, VSIR, EIF3K, SCPEP1, PSG4, HNRNPH1, ALDH1A1, RBBP4, KLK8, EDN2, IGSF3, EIF3B, IGFBP5, SNRPD3, B3GNT2, ADGRG1, EIF3G, KLKB1, SNRNP70, B3GNT3, DNASE2, PLAUR, LYNX1, DEFB1, SORT1, CTSA, CRABP2, CTNNA1, PSCA, PLA2G15, SLC6A14, NANS, COL12A1, GNS, SPRR1B, OLA1, PSMC5, FUBP1, GLB1, EIF4B, DVL3, PAPLN, MUC4, DDB1, FUT3, YIPF3, HSPA2, SRSF1, CES2, FLG2, EFNA4, WFDC2, PSMD11, CACYBP, IL1RAP, SEMA3A, CTSS, NARS1, PIGR, LRP1, RBMX, XPO1, PITPNB, FZD6, SPESP1, VAT1, SPINK7, ADGRL2, RPLP0, PRCP, SBDS, KLK11, MACROH2A1, MUC16, ALDH7A1, ATP1A1, ATP6V1E1, HRNR, VWA1, TCN1, PTBP1

Column: v1.xml-Table_II-Name_5
Genes (66): LAMA1, MFGE8, SAA2, SERPINB7, FRMPD1, MFAP5, NEU1, ICOSLG, METRNL, COL6A1, KLK7, ECM1, A4GALT, MUC1, TGFB2, ENO3, KLK5, KLK6, NECTIN4, LCN2, MGAT5, KRT14, TNFRSF10A, PROS1, CPD, ERAP1, SPRR3, UPK3BL1, ACP5, HLA-A, ST14, SPINK5, SERPINB13, HMGA1, KLK10, GPNMB, PRSS22, EEF1A2, FBLN2, SLPI, DSG3, CTSH, SBSN, CPA4, NENF, CXCL17, A2ML1, CEACAM5, SECTM1, PTPRZ1, MSLN, DMKN, GDF15, ASAH1, OLFML2A, LYPD3, PLXNB2, CTSD, FRAS1, PCDH1, CSPG4, LY6D, GSN, PIP, CPE, TIMP2
